Paper: PMC3228714
Gene lists read by software from the paper's tables and supplementary files (Rummagene). Names were converted to human gene symbols, whatever the organism studied; row order is not kept.

Column: 1471-2180-11-244.pdf-10-Unnamed_1
Genes (5): F5, F2, F3, F8, ATP5PF

Column: 1471-2180-11-244.pdf-10-Unnamed_3
Genes (6): F3, ATP5PF, F8, F2, F7, F5
